Gene lists read by software from the paper's tables and supplementary files (Rummagene). Names were converted to human gene symbols, whatever the organism studied; row order is not kept.

Genes (14): P2RY13, P2RX7, P2RY1, P2RX2, P2RY4, P2RX6, P2RX1, P2RX4, P2RY6, P2RX3, P2RY12, P2RY2, P2RY14, P2RX5
Column: oncotarget-06-41162.nxml--Receptor_Subtype
Caption: infected with Hepatitis C Virus (HCV), 5 patients with Hepatitis B Virus (HBV) and **1**  Purinergic receptor expression in HCC patients in the TMC Cohort(vs uninvolved)P2X3P2Y14P2Y2P2Y6P2X6P2Y4P2X1P2X2P2X4P2X5P2X7P2Y1P2Y11P2Y12P2Y13

Paper: PMC4747397
